Source: Rummagene, which extracts columns of genes from supplementary tables. Genes are given as human symbols even where the study used another organism, and not in the table's order.

Genes (9): EGFR ERBB2 FGFR2 HGF KDR MET MMP9 STAT3 VEGFA
Column: cancers-12-02598.nxml--Target
Caption: [45], EGFR [46,47], MET [48,49], PI3K/mTOR [50,51], STAT3 [52], MMP9 [53], and PARP [54] (**Table 1**)  List of completed/ongoing phase III or II/III trials with targeted agents in metastatic gastric cancerHER2HER1-2HER1-2-3HER1HGFMETFGFR2mTORPARPSTAT3MMP9Claudin 18.2VEGFAVEGFR2VEGFR1/2/3Multi-target

Paper: PMC7563615
